Paper: PMC4021106
Gene lists read by software from the paper's tables and supplementary files (Rummagene). Names were converted to human gene symbols, whatever the organism studied; row order is not kept.

Column: 1471-2407-14-257-S3.pdf-1-IRF1
Caption: were used for the correlation studies. For primer and probe sequences, see Additional file **3**  Additional file 3: Table S2Oligonucleotides for RT-PCR  Click here for file
Genes (5): CD68, CXCL10, CXCL11, CXCL9, FOXP3
